Paper: PMC10291397
Source: Rummagene, which extracts columns of genes from supplementary tables. Genes are given as human symbols even where the study used another organism, and not in the table's order.

Column: 10.1177_11779322231182054.pdf-4-gENE
Genes (5): RAD50 APC CHEK2 BRCA2 TP53
